Paper: PMC10698149
Gene lists read by software from the paper's tables and supplementary files (Rummagene). Names were converted to human gene symbols, whatever the organism studied; row order is not kept.

Column: 41598_2023_Article_48294.nxml--id
Caption: According to the median, it was divided into high-risk and low-risk groups. Table **1**  Results of prognosis related genes in RGGs in multivariate Cox regressionNCKAP1PARD6AARHGEF18PIK3R3STARD8FLOT2CKAP4CPNE8MSI2SPATA13NHS
Genes (11): ARHGEF18, CKAP4, CPNE8, FLOT2, MSI2, NCKAP1, NHS, PARD6A, PIK3R3, SPATA13, STARD8
